Gene lists read by software from the paper's tables and supplementary files (Rummagene). Names were converted to human gene symbols, whatever the organism studied; row order is not kept.

Genes (6): TNF, FOXO3, SOD1, GPX1, GAPDH, NFKB1
Column: DM2022-7784021.nxml--Gene
Caption: the mRNA expression levels of genes. The sequences of specific primers were shown in **Table 1**  Sequences of primers used quantitative real-time PCRTNFNFKB1FOXO3SOD1GPX1GAPDH

Paper: PMC9167087
